Paper: PMC7229426
Source: Rummagene, which extracts columns of genes from supplementary tables. Genes are given as human symbols even where the study used another organism, and not in the table's order.

Column: main.nxml--Gene
Caption: sequencing assay (TruSight Oncology 500, Illumina, San Diego, CA), which detected six somatic mutations (**Table 1**)  Detected genetic variants within the malignant glomus tumorTP53ATRXALOX12BCREBBPSPTA1
Genes (5): SPTA1, ATRX, ALOX12B, CREBBP, TP53
